Paper: PMC11063342
Source: Rummagene, which extracts columns of genes from supplementary tables. Genes are given as human symbols even where the study used another organism, and not in the table's order.

Column: Table1.XLSX-Sheet1-Lysosomal_genes_from_GO_KEGG_and_Reactome_databases
Genes (860): VPS53 GPC1 TMEM150C SNAPIN OCIAD1 FMOD USP6 NAPSA SLC39A14 IMPDH1 CHMP2B VAPA FNIP2 SLC2A8 SDC2 KIF5B TRPM2 RMC1 STARD3NL GDI2 CKAP4 NSG1 TSPAN1 NCF2 LYST ARRB1 MYL11 KIT SMPD1 ROCK2 VPS11 ATRAID FABP5 ATP11C IFNAR1 BST2 OGN BLOC1S1 VLDLR CDIP1 HLA-DMB FYCO1 ATP6AP2 GZMB NAAA CHMP2A SLC29A3 SLC7A5 TUBB CACNG5 ATP6V0B HLA-DRB5 VPS18 SEC13 NCOA4 MAP1LC3A LNPEP ANKFY1 TOM1 STOM UEVLD NBR1 DAB2 LGMN USP4 VAT1 DAGLB PRCP MGRN1 OSTM1 UBA1 CHMP4C BIN1 CD74 LRBA IFITM1 GRP SCARB1 ECE1 MAN2B1 SLC30A3 SLC15A4 MYO5A CAP1 NEU4 AGA GNA11 PLAC8 SDC1 PSMD1 GNAI3 BECN2 SYNGR1 RB1CC1 HLA-F DRAM1 SGSH NKG7 CD34 B4GALT1 HEBP2 CTSW SLC36A1 SYTL4 LAMP1 GNB1 SCYL2 WDR81 CORO1A GLMP RAMP3 DYNC1LI2 PTGES2 TLR8 ENPEP CTSV PRDX6 CCT8 BCL10 NAPRT RNASEK HLA-DRB3 NAGA MIOS ENPP1 TTR SRGN GRIN2B IFI30 MAN2B2 HOOK3 CLEC16A SLC44A2 HPS1 VPS36 KPTN FASLG SDC3 RRAGB CYB561 TOM1L1 RNASE6 UBXN6 PLAAT3 GNAI1 AP1B1 GNPTAB DEFA4 PI4K2A SLC30A2 PLEKHF1 FTH1 PDGFRB ATP6V0E1 ZFYVE26 MPZ MTM1 CTSD CLCN6 HLA-DOA GPLD1 NPRL3 MVB12A RPTOR ATP6V1C2 IFITM2 PDE1C MFSD8 AP5M1 CDC50A MYH9 GFAP RAB3A TRIM23 NDUFC2 ASAH1 ANXA11 RPS6KC1 CAPN1 MT3 RILP P2RX7 CHGA CLVS2 SLC12A4 PGAP6 PLA2G3 CRHBP GIMAP5 DSN1 HYAL3 ABCB6 AP1S3 CCZ1B CHMP1B PIK3R4 SLCO4C1 DNAJC13 NCF1 LAMTOR5 TLR9 RNASE3 TRAF3IP3 CYB5R3 LAMTOR1 LAMP2 NPRL2 SLC38A9 C9orf72 TMEM63A LAPTM4B PLD1 CP VMA12 CD63 CHMP4A STX8 EPDR1 TMEM45B HYAL1 SCN11A RAB44 GPR143 PTGDR AP5S1 TFEB CST7 PIP4P2 PIP4P1 AGRN VCP ATP6V1D TMEM9 TIAL1 SNX27 RAB27A GNPTG AP3B1 CSF3R ATP6V0D1 AP1G1 GLB1L2 KXD1 HRG RUBCNL MCOLN3 SLC36A4 RNF128 BGN CLCN7 CLNK TCN2 PRSS2 ATP6V1B2 DEF8 IDUA ARRDC3 FLCN LAMTOR2 PRELP GLB1L3 MARCHF8 ATP6V1H TMEM179B PRSS57 AP2A2 LITAFD GPR137B RAB5C GUSB ABCA5 DENND3 GBA1 CTNS GNS CLTC SLC7A14 AP3M1 BORCS8 SLC15A3 CLN8 MFSD1 CTSC RABGEF1 LRP2 FFAR4 ARSD RRAGC GGA3 CFTR PLA2G5 VPS4A STXBP2 WDR59 TXNDC5 C3 CLVS1 PIP4K2A LARS1 CPLX2 GGH HOOK2 PPT2 CEACAM6 SYK SPNS1 PLEKHM1 SPPL2B LAMP5 TPCN2 CEACAM8 S100A13 SOD1 C6orf120 ATP6V0A4 CSF3 SCARB2 PLEKHF2 GPR137C ATP6AP1 AHNAK SURF4 RAB9B PAX2 HPS4 DEPDC5 ADA SORT1 GALC LITAF ATP6V1C1 ATP6V1G1 UNC93B1 FRK CPNE1 SH3BP4 ACTR10 SNX6 SLC38A7 CCDC91 CXCR4 RASGRP1 MYO7A KCNQ1 SLC11A1 ABCA2 WDR11 NSG2 FNBP1 VASN MEAK7 MARCHF9 TMBIM1 FUCA2 DCN GNLY PIK3CG NCSTN EVA1A LAMP3 OCA2 KCNE1 ITFG2 MAP6 GLB1L ACLY FAF2 ELANE PRF1 CPPED1 SPAG9 SERPINB3 HEXB RNASET2 SNCA SRPX HFE SLC46A3 ASS1 IST1 FLOT1 M6PR STX3 S100A7 RDH14 RHOB APOB SERPINB13 GPC4 CACNG2 PRKN CTSS SNX1 SQSTM1 VPS39 AKTIP MAGT1 HRNR HOOK1 MBTPS1 SERPINB1 HSPG2 RBSN TMEM165 FUCA1 KCNE2 TSG101 LYSET LRP1 CLTA SLC35F6 SNX14 NSF UVRAG CHIT1 GPR15LG HGS ATP10B CBLIF RTN4 HLA-DMA MGST1 CUBN RUBCN UNC13D VTI1B BLOC1S6 ATP6V1A CAT CLN3 LRRC8A IL4I1 GCC2 AP4M1 ATP13A2 ATP6V0D2 MPO HPS6 CHMP1A VPS13C GM2A MARCHF1 RNF19B HSP90AA1 ARL8A COL6A1 CSPG5 PIK3CD ZNRF2 IL1B LUM VPS26A LAPTM5 LAMTOR3 RAB20 CXCR2 KIF13A CTBS GDAP2 TAB2 CTSB PLAAT1 TRAK1 TINAGL1 SLC49A4 SIAE DNASE2 LMBRD1 RAB7B ABHD6 RAB12 TMEM106B GZMH VPS16 STARD3 SORL1 LAT2 TINAG SPPL2A CACNG3 NAPG ANKRD27 PLEKHM2 ITM2C HLA-DPB1 GLB1 NAGLU VPS4B HDAC6 RAB34 NFAM1 EGF HLA-DOB EEF1A2 GAA CTSF TRIM29 BLOC1S5 HLA-DPA1 NEU3 FTL MANBA CTSA VPS33B ARSA TMEM97 HLA-DQB2 TECPR1 CPNE3 CPQ RAMP2 BBC3 GPC3 RRAGD VMA21 MREG TMEM192 TMEM59 ABCA3 CD68 TNFAIP3 VPS35 EHD3 RNF13 RAB7A AKR1B10 GAK MAPK1 ELAPOR1 ATP8A1 SNAP29 TM4SF5 ASB15 ABCA13 ORM2 WASHC5 PSAPL1 PLBD2 BRI3 PIGR RNASE2 TRAPPC1 CDX2 HSPA8 CBL PADI2 PCSK9 GNAQ CD1B DNAJC3 MMD ARSB GLA SLC2A6 SYT7 P2RX4 RNF167 CYB561A3 SDC4 INSR FPR1 TYR VAMP4 PA2G4 AP2A1 PPT1 GCA ATG16L1 ADORA2B HAS2 SZT2 CALCRL ACP2 WDR48 ABCC10 RNF183 ACP5 CLN5 LRRC8E RAB3D CTSG ARSK TRIM17 VPS54 ANK3 DPP7 TSLIG3A TPP1 ZKSCAN3 PRTN3 ATG14 AP1S2 SLC18A2 RAB39A AP2M1 ATP6V0A2 GOPC LYZ TMEM9B ANK2 FHIP1B RETN NEU1 LAPTM4A NEU2 OCRL GNB2 GPC5 CTSZ OCLN SNX16 MNDA SYT11 AP2S1 MYO6 GPRASP1 VPS13B SLC3A2 CHMP4B BCAN NPC2 SPAAR SIDT2 ADA2 MCOLN1 CLCN3 VPS41 EEF1A1 ANXA6 OMD ZFYVE16 HLA-DRB4 LPCAT1 CYBRD1 ARSG CHMP7 ABCD4 TMEM79 ANXA2 TMEM74 SFTPD LAMTOR4 ARL8B BORCS6 SLC48A1 WDR24 TPCN1 CTSH ACP3 DTX3L CRYAB ATP11B RAB9A KICS2 PIKFYVE SPPL2C CACNG8 SLC11A2 CHMP6 OCIAD2 TOLLIP RAB2A PTGDS ACTR2 GC CD1E GPC6 AP1M1 TM6SF1 CD81 VCAN ENTPD4 NCF4 PINK1 SPHK2 PLA2G10 VMA22 SLC45A2 NCAN LAT NEDD4 ZNRF1 RNF152 SPG11 TLR7 MLC1 SFTPB HLA-DRA ATP6V0A1 SLC66A1 MFSD12 PI4KB GYG1 CALR ACAN TCIRG1 CMTM6 NR4A3 SEH1L HAP1 PLD3 HLA-DQB1 DPP4 ARHGAP45 RRAGA PON2 HEXA BORCS5 ATP6V1E1 ACP4 VAMP8 SDCBP VPS33A GABARAP C3AR1 DEFA3 CREG1 BLOC1S3 HYAL2 TREX1 MTOR RHEB BECN1 TGFBRAP1 ANPEP UBA52 ACE VNN1 DYNC1H1 RAB38 MARCHF2 NDEL1 LHCGR SHKBP1 KLHL22 ARG1 IDS LYN VAMP7 USP5 MILR1 PLA2G15 SULT1C2 ATP6V0E2 WDR45B PCYOX1 BACE1 DEFA1 CRYBA1 AP1S1 TLR3 CSPG4 LDLR CHMP5 CCZ1 KERA ADRB2 GRN TM9SF1 SNX2 PYGB GPC2 CLU HGSNAT SLC39A8 CTSL STK11IP AZU1 FNIP1 WDR41 PIP4K2B GPR137 CD1C BORCS7 ABCB9 ATP11A SERPINA3 STS SPACA7 TRIP10 TASL PLA2G4E EPG5 IFITM3 GLIPR1 BTK NPC1 GALNS MRGPRX2 CAPN2 ELAPOR2 CLCN5 RAB37 AP2B1 CLN6 TMEM175 HPSE ATP6V0C LIPA DOC2A BLOC1S2 PSEN2 RAB14 VPS13A MARCHF3 AP5B1 BLOC1S4 ADAM8 DNAJC5 DDOST HLA-DQA2 AP3D1 SLC30A4 BPI HCK SNAP23 PSEN1 DNASE2B PSAP HLA-DQA1 SLC26A11 ABCD1 RAP1B GNB4 CACNG4 PCDHGA3 CTSO NAGPA SRC NHLRC3 LRRK2 HMGXB4 STX7 ABCA1 AP1M2 CD164 CHMP3 PIK3C3 KLC2 DRAM2 PYCARD ATP6V1F HLA-DRB1 IRAG2 PRSS16 TMEM25 CTSK CD1D CHID1 CACNG7 TUBB4B SLC17A5 PLBD1 PXK PRKCD TSC2 CCT2 POFUT3 VIPAS39 CLCN4
